Source: Rummagene, which extracts columns of genes from supplementary tables. Genes are given as human symbols even where the study used another organism, and not in the table's order.

Genes (18): YTHDF1 IGF2BP1 ZC3H13 WTAP ALKBH3 METTL14 METTL16 RBM15B FTO YTHDC1 IGF2BP2 METTL3 YTHDF2 YTHDC2 RBM15 YTHDF3 ALKBH5 IGF2BP3
Column: jtim-12-1-jtim-2023-0103.nxml-Table_1-Proteins

Genes (14): IGF2BP1 METTL14 ALKBH5 METTL16 IGF2BP3 YTHDF2 VIRMA YTHDF1 IGF2BP2 METTL3 YTHDF3 YTHDC2 WTAP FTO
Column: jtim-12-1-jtim-2023-0103.nxml-Table_2-Regulator

Paper: PMC10956730
